Paper: PMC11165548
Gene lists read by software from the paper's tables and supplementary files (Rummagene). Names were converted to human gene symbols, whatever the organism studied; row order is not kept.

Column: ADVS-11-2400310-s001.pdf-2-Ref
Genes (9): FAU, HTR1E, PSMD1, RPS13, RPS25, RPS26, RPS27, RPS28, RPS29
